Paper: PMC2793532
Gene lists read by software from the paper's tables and supplementary files (Rummagene). Names were converted to human gene symbols, whatever the organism studied; row order is not kept.

Column: pone.0008477.s001.xls-Table_S1-ID
Caption: proteins whose presence in the medium indicates their shedding (Table 1, additional information in **Table S1**)  Expanded information on putative β-secretase substrates.(0.05 MB XLS)  Click here for additional data file
Genes (50): ALCAM APLP1 APLP2 APP BACE1 BSG CD276 CDHR1 CNTN1 DSG2 EFNA5 EPHA2 EPHA4 EPHA7 GOLIM4 GPC3 IGF2R LMAN2 LRIG1 LRIG3 LRP11 LRP4 NCAM1 NEO1 NRROS PAM PCDH7 PCDHGA11 PCDHGA5 PCDHGA8 PCDHGC3 PLXDC2 PODXL PRTG PVR QSOX1 ROBO1 SDC4 SDK1 SDK2 SEMA4B SEMA4C SEMA6A SEMA6D SORL1 SORT1 SPINT2 TGOLN2 TLR9 TMEM132A

Column: pone.0008477.s002.xls-Table_S2-Gene
Caption: of the 116 proteins elevated by BACE1 expression were soluble, non-membrane bound lysosomal proteins (**Table S2**)  Putative non-substrate proteins elevated with BACE1 expression.(0.03 MB XLS)  Click here for additional data file
Genes (45): A2M AGA ARSA ASAH1 CLN5 COL5A1 CTBS CTSA CTSB CTSC CTSD CTSH CTSL CTSV CTSZ DNASE2 FUCA1 GAA GALNS GGH GLA GLB1 GNS GUSB HEXA IDS IFI30 LGMN LIPA MAN2B1 MAN2B2 MANBA NAGLU NEU1 NPC2 PLA2G15 PLBD2 PLOD1 PLOD2 PPT1 PRCP PSAP SGSH SIAE TPP1
